Paper: PMC11823195 (part 2 of 3)
Gene lists read by software from the paper's tables and supplementary files (Rummagene). Names were converted to human gene symbols, whatever the organism studied; row order is not kept.

Column: 40478_2025_1946_MOESM5_ESM.xlsx-Gene_Targets-target_ensembl
Genes (2060): AAGAB, ABCC5, ABCF1, ABHD14B, ABR, ABT1, ACAP3, ACLY, ACSL3, ACSL4, ACSL5, ACTB, ACTG1, ACTL6A, ACTR2, ACTR3, ACVR1, ACVR1B, ACVR2B, ADA, ADAM10, ADAM23, ADAM9, ADAMTS10, ADAMTS15, ADAMTS5, ADCY6, ADGRD1, ADGRG1, ADGRG2, ADGRG6, ADGRL4, ADIPOR2, ADIRF, ADRA2A, ADRA2C, ADRB2, ADRM1, ADSL, ADSS2, AEN, AFTPH, AGO1, AGO2, AGO3, AGPAT1, AGRN, AGTR1, AHDC1, AHI1, AHNAK, AKAP8, AKIRIN1, AKR1A1, AKT1, AKT2, ALDH18A1, ALDH1B1, ALDOA, ALG3, ALG8, ALMS1, AMD1, AMFR, AMOT, AMOTL2, ANAPC1, ANGEL2, ANGPT1, ANK3, ANKFY1, ANKH, ANKHD1-EIF4EBP3, ANKIB1, ANKRD1, ANKRD12, ANKRD27, ANKRD36B, ANKRD46, ANKRD52, ANLN, ANO8, ANP32A, ANP32E, ANTXR1, ANXA2, AOX1, AP1AR, AP1G1, AP1M1, AP2A1, AP3M1, APAF1, APBA2, APC, APH1A, APLP1, APLP2, APOLD1, APPBP2, AQP3, ARB2A, ARCN1, AREL1, ARF4, ARHGAP18, ARHGAP28, ARHGAP5, ARHGDIA, ARHGDIB, ARHGEF39, ARHGEF9, ARID1A, ARID1B, ARID3A, ARID3B, ARL2BP, ARL5A, ARL5B, ARMCX3, ARPC2, ARPC3, ARPP19, ARRDC3, ASAP1, ASCC3, ASH1L, ASRGL1, ASXL2, ATF1, ATF2, ATF3, ATF7IP, ATG16L1, ATG9A, ATP13A3, ATP2A2, ATP2A3, ATP2B1, ATP5MK, ATP6V1C1, ATP6V1F, ATP6V1G1, ATRX, ATXN1L, ATXN7L3B, AURKA, AURKB, AZI2, B3GALNT1, B3GNT5, B4GALT1, B4GALT3, B4GALT6, B4GAT1, BACH1, BAG1, BAG2, BAG4, BARD1, BAX, BAZ1A, BAZ1B, BAZ2A, BBC3, BBLN, BBOF1, BBS10, BBX, BCAP29, BCAT1, BCAT2, BCL10, BCL2, BCL7A, BCL9, BCOR, BCORL1, BDNF, BEST2, BHLHE40, BIRC3, BLOC1S1, BLOC1S6, BLVRB, BMF, BMP4, BMPR2, BOK, BPTF, BRCA1, BRD10, BRD3, BRMS1L, BRPF3, BRWD1, BTBD3, BTBD7, BTG2, C17orf75, C1orf21, C3, C3orf80, C5orf24, C5orf46, C6orf120, C6orf136, C6orf62, C9orf40, CA2, CA5A, CACNA2D3, CACNB4, CACUL1, CADM1, CADPS2, CALD1, CALHM6, CALM1, CALM2, CALM3, CALU, CAMTA1, CAND1, CANX, CAPNS1, CARF, CASP3, CASP8AP2, CAVIN1, CBL, CBLN2, CBX5, CCDC152, CCDC6, CCDC71L, CCDC80, CCDC91, CCDC9B, CCL2, CCN2, CCNA1, CCNA2, CCND1, CCND2, CCNE2, CCNF, CCNJ, CCNK, CCNY, CCR7, CD164, CD2AP, CD46, CD59, CD70, CDC25A, CDC34, CDC42EP3, CDC42SE2, CDC50A, CDCA8, CDCP1, CDH12, CDK13, CDK2, CDK4, CDK6, CDKAL1, CDKN1A, CDKN1B, CDKN2A, CDKN2B, CDS1, CDT1, CDV3, CEBPA, CEMIP2, CENPA, CENPB, CENPL, CENPT, CEP126, CEP290, CEP350, CEP44, CEP57, CERCAM, CERS2, CERS6, CFL1, CFL2, CGA, CHAMP1, CHCHD10, CHCHD7, CHD1, CHD7, CHD8, CHEK1, CHEK2, CHL1, CHMP1B, CHMP2B, CHPF2, CHRNA9, CHRND, CHST11, CHST3, CIAO2A, CITED2, CITED4, CKAP4, CLCN3, CLDN1, CLDN12, CLGN, CLIC3, CLINT1, CLK4, CLN6, CLNS1A, CLOCK, CLPTM1, CLPX, CLTC, CLUH, CNBP, CNIH1, CNNM3, CNOT1, CNOT11, CNOT2, CNOT4, CNOT6, CNOT9, CNRIP1, CNTRL, COIL, COL12A1, COL15A1, COL1A1, COL3A1, COL4A2, COL5A1, COLGALT1, COMMD2, COMTD1, COPA, COPG1, COPS7B, COQ10B, CORO1C, COX14, CPA4, CPEB1, CPEB2, CPEB3, CPEB4, CPS1, CPSF7, CRAMP1, CREB1, CREB3, CREB3L2, CREB5, CREM, CRIP1, CRK, CRKL, CRMP1, CRTC3, CRY2, CRYBG3, CS, CSNK1E, CSRP2, CTDP1, CTDSP2, CTDSPL, CTH, CTHRC1, CTNNA1, CTNNB1, CTPS1, CTPS2, CTSA, CTSC, CTSZ, CTTNBP2NL, CUL1, CUL2, CUX1, CXCL1, CXCL8, CXCR4, CXXC5, CYB561, CYFIP2, CYLD, CYP2J2, CYSRT1, CYSTM1, DAPK1, DAXX, DBT, DCAF12, DCAF15, DCAF16, DCBLD2, DCLK1, DCP2, DCTN5, DCUN1D2, DDAH1, DDHD1, DDIT3, DDIT4, DDX17, DDX3X, DDX6, DEDD, DELE1, DENND5A, DEPTOR, DGKA, DHCR24, DHTKD1, DHX15, DHX30, DHX33, DHX34, DHX36, DIABLO, DICER1, DIP2B, DIPK1A, DIPK1B, DKC1, DKK1, DLAT, DLC1, DLG5, DLGAP4, DLX3, DMBT1, DMXL2, DNA2, DNAH14, DNAJB1, DNAJB11, DNAJB9, DNAJC10, DNAJC11, DNAJC12, DNAJC14, DNAJC27, DNM2, DOCK7, DOLK, DPF2, DPH3, DPH6, DPM2, DPYSL3, DPYSL5, DRG2, DROSHA, DSG2, DSPP, DST, DUSP1, DUSP18, DUSP2, DUSP23, DUSP4, DUSP5, DUSP7, DYNC1H1, DYNC1LI2, E2F1, E2F2, E2F4, E2F5, E2F6, ECHDC1, EDEM1, EDEM3, EDN1, EEA1, EEF1A2, EEF1D, EEF2, EEIG2, EFHD2, EGFR, EGLN2, EGR1, EGR2, EHD2, EHD4, EHMT1, EI24, EIF1, EIF1AD, EIF2AK2, EIF2AK3, EIF2S3, EIF3D, EIF4B, EIF4EBP2, EIF4G2, EIF5, EIF5A, EIF5A2, EIF5B, ELF4, ELK1, ELK4, ELL, ELMO1, ELOVL6, ENAH, ENC1, ENG, EP400, EPB41, EPB41L1, EPB41L3, EPC1, EPCAM, EPDR1, EPG5, EPHA4, EPHA5, EPHA7, EPHX4, EPPK1, EPS15, ERBIN, ERC1, ERCC6, EREG, ERGIC2, ERO1A, ERRFI1, ESD, ESPL1, ESYT1, ETHE1, ETS1, EVA1A, EXOC4, EXOSC8, EYA1, EZH2, FADS3, FAIM, FAM120A, FAM169A, FAM171A2, FAM171B, FAM217B, FAM222B, FAM43A, FAR1, FAS, FAT1, FAT3, FBL, FBLN5, FBN1, FBXL16, FBXL19, FBXL5, FBXO11, FBXO22, FBXO32, FBXO33, FBXO45, FBXO46, FBXO6, FBXW11, FBXW7, FCHO2, FEM1B, FEM1C, FGD6, FGF9, FGFR1, FGFR3, FHIP2A, FIGN, FKBP1A, FKBP5, FKBP8, FKTN, FLAD1, FLCN, FLI1, FLNA, FLNB, FLOT1, FLOT2, FLVCR1, FMN2, FN1, FNBP4, FNDC3A, FNDC3B, FOS, FOSL1, FOXF1, FOXF2, FOXK1, FOXN2, FOXO1, FOXO3, FOXP1, FOXP2, FOXQ1, FOXRED1, FRMD5, FRS2, FSTL1, FSTL4, FUCA1, FUT8, FXR1, FXYD5, FZD10, FZD2, FZD3, FZD5, FZD7, FZD8, G0S2, G3BP1, G6PD, GABBR1, GALNT11, GALNT2, GAN, GAPVD1, GAREM1, GARS1, GATA6, GATM, GBF1, GBP2, GDA, GDAP1, GDE1, GEMIN7, GFM1, GFM2, GFPT1, GGA2, GGA3, GGH, GHDC, GIPC1, GIT2, GJB3, GJC1, GLB1, GLE1, GLIPR2, GLMN, GLO1, GLS, GLUD1, GMFB, GMNN, GNA13, GNAI2, GNG5, GNGT1, GNPDA1, GNS, GOLGA4, GOLIM4, GOLT1B, GORAB, GOT1, GPATCH8, GPBP1L1, GPC5, GPHN, GPM6A, GPR63, GPRC5A, GPRIN3, GPX3, GPX7, GREB1L, GRHPR, GRK2, GRPEL1, GRPEL2, GSK3A, GSK3B, GSPT1, GSTO1, GTF2B, GTF2H3, GTF3C4, GXYLT1, GYG1, GYS1, H1-0, H1-10, H2AC14, H2AX, H2AZ2, H2BC12, H2BC8, H4C3, HACD2, HACE1, HAND1, HAPSTR1, HARS1, HCFC1, HDAC4, HEATR5A, HEBP2, HECTD1, HECTD3, HELLS, HERC5, HERPUD1, HHIP, HIC2, HIF1AN, HIPK2, HIPK3, HIRA, HIVEP1, HIVEP2, HMGA1, HMGA2, HMGB2, HMGCS1, HMGN5, HMGXB3, HMOX1, HNRNPDL, HNRNPF, HNRNPH1, HNRNPL, HNRNPU, HNRNPUL1, HOMER1, HOMER2, HOXA1, HOXA10, HOXA11, HOXA13, HOXA9, HOXB6, HOXB7, HOXC10, HOXC11, HOXC13, HOXC8, HOXD10, HPGD, HPS3, HRAS, HRCT1, HS6ST3, HSBP1L1, HSD17B12, HSD17B7, HSF1, HSP90B1, HSPA14, HSPA5, HSPG2, HSPH1, HTRA1, HTT, HUWE1, HYCC2, HYI, IARS1, IER2, IFITM3, IFNB1, IFT122, IGDCC3, IGDCC4, IGF1, IGF1R, IGF2, IGF2BP1, IGF2BP2, IGF2BP3, IGFL1, IGSF10, IGSF3, IL1R1, IL20RB, IL32, IL6, IL6R, ILK, IMP4, INA, INHBE, INIP, INPP4B, INPP5F, INPPL1, INSIG1, INSR, INTS6L, INTS7, IQGAP2, IREB2, IRF2, IRF8, IRF9, IRGQ, IRS1, IRS2, IRS4, ISL1, IST1, ITGA5, ITGAV, ITGB1, ITGB4, ITPR1, ITPRID2, JADE2, JAG1, JAK1, JAK2, JAZF1, JMY, JOSD2, JUP, KANK4, KANSL1, KARS1, KAT5, KATNAL1, KAZN, KBTBD2, KBTBD7, KCNJ2, KCNN4, KCTD12, KCTD16, KCTD3, KCTD5, KDELR1, KDM2B, KDM3B, KDM5B, KDM5C, KDM6A, KDM6B, KHSRP, KIAA0930, KIAA1549, KIAA1586, KIF2A, KIF3A, KIF5C, KIFC2, KLC1, KLF10, KLF15, KLF3, KLHL15, KLHL4, KLHL42, KMT2B, KMT2C, KMT2D, KMT5B, KPNA2, KPNA5, KPNB1, KRAS, KRT14, KRT77, L1CAM, L2HGDH, LAMA1, LAMC1, LAPTM4B, LARP1, LASP1, LBH, LBR, LCN2, LCOR, LDHA, LDLR, LDOC1, LEMD3, LENG8, LEPROT, LEPROTL1, LGALS8, LGR4, LGR5, LIMA1, LIMD1, LIMS2, LIN28A, LIN28B, LIN54, LMBR1L, LMNB1, LNPEP, LONP2, LOXL1, LPAR1, LPAR3, LPGAT1, LPIN1, LPP, LRBA, LRCH3, LRIG1, LRIG2, LRIG3, LRP12, LRP4, LRRC4, LRRC41, LRRC47, LRRC8A, LRRC8B, LSR, LY6G5C, LYPD1, LYPD6B, LYSMD3, LZTS3, MACF1, MACIR, MACROH2A1, MAGEA11, MAGI2, MALL, MAMDC2, MANF, MAP2K2, MAP2K4, MAP3K1, MAP3K2, MAP7, MAP7D1, MAPK1, MAPK6, MAPK8, MAPKAP1, MAPKAPK2, MAPRE2, MAPRE3, MARCHF7, MARCKS, MARCKSL1, MARK2, MARK4, MARS1, MARS2, MASTL, MAT2A, MAVS, MAX, MAZ, MBD4, MBNL1, MBNL2, MCAT, MCL1, MCM3, MCM3AP, MCM4, MCM6, MCOLN2, MCTP1, MDM2, MDM4, ME1, MEAF6, MEAK7, MED13L, MED14, MED19, MED21, MED24, MED28, MED30, MED4, MED6, MED8, MEF2D, MET, METTL3, MFAP3, MFAP3L, MFAP5, MFSD1, MFSD12, MGAT4A, MGLL, MIB1, MICB, MIEF1, MIGA1, MINK1, MITF, MKI67, MLH1, MLLT10, MLLT11, MMACHC, MMS22L, MOB1A, MOB1B, MOB3B, MOCS3, MORF4L2, MPDZ, MPHOSPH8, MRGBP, MRPL2, MRPS2, MRPS33, MRPS9, MSH6, MSL1, MSL2, MSLN, MST1R, MTA1, MTCL1, MTDH, MTERF3, MTF2, MTHFD2, MTMR12, MTMR3, MTMR9, MTNAP1, MTOR, MTPN, MTSS1, MTUS1, MTUS2, MTX3, MUC1, MUC16, MVP, MYADM, MYC, MYCBP, MYCBP2, MYH9, MYL9, MYLIP, MYO1B, MYO1E, MYO5C, MYO6, MYO9A, MYO9B, MYOCD, MYOF, MZT2B, N4BP2, N4BP2L2, NAA15, NAA20, NAA30, NAA50, NACC2, NADK, NAMPT, NAP1L1, NAP1L5, NARF, NARS1, NAT14, NBEAL2, NBN, NCAPD2, NCKAP1, NCKAP5L, NCOA2, NCOA3, NCOA4, NCOR1, NCOR2, NDC1, NDRG1, NDUFAF7, NDUFB5, NDUFV3, NEDD4L, NEGR1, NEMP1, NFAT5, NFE2L2, NFIA, NFIB, NFKB1, NFS1, NHERF1, NHLRC3, NIBAN1, NIBAN2, NID1, NIPA1, NKRF, NLK, NME4, NME6, NMT1, NNT, NOC3L, NOG, NOL4L, NOL6, NOLC1, NOP10, NOTCH2, NOX4, NPAT, NPDC1, NPHP3, NPM3, NPNT, NPR3, NPTX1, NR1D2, NR2E1, NR3C1, NR3C2, NR4A1, NR4A2, NR6A1, NRARP, NRAS, NRBP1, NRN1, NRSN2, NTM, NUBPL, NUCB1, NUCKS1, NUCLEOLIN, NUDT6, NUFIP2, NUP153, NUP155, NUP214, NUP50, NUP58, NUP62, NUPR1, NWD1, NXPE3, OGT, OLFM1, OLFML2A, ONECUT2, ORMDL2, OSBPL10, OSTF1, OTUD3, OTUD6B, OXA1L, OXR1, OXSR1, P2RX4, P2RX5, P2RY2, P4HA2, PAAF1, PABIR1, PACS1, PAFAH1B1, PAFAH1B2, PAG1, PAICS, PANK1, PANK3, PAPOLA, PAPPA, PARD3, PARD6B, PARP1, PARS2, PATL1, PAX6, PBRM1, PBX1, PBX2, PBX3, PCBP1, PCBP2, PCBP4, PCDH7, PCDH8, PCDHAC2, PCGF3, PCM1, PCMT1, PCNP, PCNX1, PCNX2, PCNX3, PCOLCE2, PCSK9, PCTP, PCYOX1, PDCD4, PDCD6, PDE12, PDE1A, PDE3A, PDE4D, PDE7B, PDGFB, PDGFC, PDGFRA, PDHX, PDIK1L, PDK4, PDLIM7, PDPR, PDS5A, PDZD2, PEF1, PEG10, PEX11B, PEX12, PFKFB2, PFKFB3, PFN1, PGM2L1, PGM3, PGRMC1, PHACTR2, PHAF1, PHB2, PHF13, PHF19, PHF21A, PHKA1, PHLDB2, PHOSPHO2, PICALM, PIEZO2, PIGC, PIGM, PIGT, PIK3C2A, PIKFYVE, PIP4K2C, PITPNC1, PITX2, PKD1, PKIB, PKN2, PLA2G4A, PLAC8, PLAG1, PLAGL1, PLAGL2, PLCB3, PLCD3, PLCXD3, PLD1, PLD3, PLEC, PLEKHA1, PLEKHA8, PLEKHB2, PLK1, PLK2, PLOD2, PLPBP, PLPP4, PLPPR2, PLXNA1, PLXNA2, PLXNA3, PMAIP1, PNISR, PNKD, PNPLA3, PNPO, PNRC1, POGK, POGLUT2, POLH, POLL, POLR1E, POLR1F, POLR1G, POLR2A, POLR2C, POLR2D, POLR2M, POLR3A, POLR3D, POM121, POM121C, PON2, POU2F1, PPDPF, PPM1E, PPP1CA, PPP1CB, PPP1CC, PPP1R12A, PPP1R14B, PPP1R15B, PPP1R18, PPP1R9B, PPP2CA, PPP2CB, PPP2R1A, PPP3R1, PPP4C, PPP4R3A, PPP6R3, PPRC1, PRDM1, PRDM4, PRDM5, PRELID1, PRICKLE3, PRKAA1, PRKAB2, PRKACB, PRKAR1A, PRKAR2A, PRKAR2B, PRKCSH, PRKCZ, PRMT2IP, PRMT5, PROSER3, PRPF31, PRPF38B, PRPF8, PRRG4, PRSS21, PRTFDC1, PRTG, PRUNE2, PSD3, PSIP1, PSMB2, PSMB3, PSMD11, PSMD8, PSME3, PTEN, PTGES2, PTGR3, PTGS1, PTGS2, PTPN13, PTPN4, PTPRJ, PUM1, PURA, PUS1, PVR, PWWP2A, PXDN, PXK, PXN, PXT1, PYGO2, QARS1, QKI, RAB11B, RAB21, RAB2A, RAB3B, RAB3C, RAB3GAP2, RAB3IP, RAB4A, RAB5B, RAB7A, RABEP1, RABGGTA, RAC1, RAD17, RAD23B, RAD51AP1, RAD54L2, RAE1, RALY, RANBP2, RAP2C, RAPGEF6, RARG, RARRES1, RASA2, RASGRF1, RASGRP1, RASSF8, RAVER2, RB1, RB1CC1, RBBP5, RBBP6, RBL2, RBM12B, RBM19, RBM24, RBM3, RBM39, RBM42, RBMS1, RBMS2, RBMS3, RBPMS, RBSN, RC3H2, RCAN2, RCBTB1, RDH10, RDX, RECK, REL, RELB, REPS2, RERG, REST, REV3L, RFC4, RFLNB, RFWD3, RFX7, RGL2, RGPD5, RGS16, RGS17, RHEBL1, RHOB, RHOBTB3, RHOC, RHOF, RHOG, RIC1, RIF1, RIGI, RIMKLA, RIMOC1, RIMS1, RIT1, RITA1, RNASEH2B, RNASEK, RNF111, RNF138, RNF144A, RNF144B, RNF167, RNF182, RNF19B, RNF20, RNF208, RNF213, RNF217, RNF26, RNF38, RNF43, RNF44, RNF8, RNFT1, RNMT, RO60, ROGDI, ROR1, RORA, RPAP1, RPIA, RPL15, RPL35, RPL37A, RPL38, RPN2, RPP25, RPS11, RPS2, RPS24, RPS6KA4, RPS6KB2, RPTOR, RPUSD3, RRAGA, RRAS, RRM2, RRM2B, RRN3, RRP1B, RSBN1L, RSF1, RSPO3, RSPRY1, RTCA, RTL6, RTL8C, RUFY3, RUSC2, RUVBL1, S100A2, S100A3, S100A4, S100P, S100PBP, SAAL1, SACK1A, SACS, SALL1, SALL4, SAMD4B, SAT1, SATB2, SBF1, SCAF1, SCAF11, SCAF4, SCAMP1, SCD, SCYL1, SDR16C5, SEC16A, SEC24A, SEC24D, SEC62, SEC63, SECISBP2L, SEL1L, SELENOI, SELENOW, SEMA3F, SEMA4C, SENP5, SEPTIN9, SERINC3, SERPINE1, SERPINH1, SERTAD2, SESN2, SESN3, SESTD1, SETD1A, SETD1B, SF3A2, SF3B4, SF3B5, SFPQ, SFSWAP, SGK3, SGMS1, SGMS2, SH3BGRL3, SH3BP5, SH3GLB1, SH3PXD2A, SH3RF2, SH3TC1, SHC1, SHC4, SHISA2, SHMT2, SHROOM3, SI, SIGMAR1, SIK1, SIM2, SIN3A, SKI, SKIL, SKP2, SLC10A7, SLC16A3, SLC16A6, SLC16A7, SLC19A2, SLC1A3, SLC1A4, SLC20A1, SLC25A1, SLC25A13, SLC25A36, SLC25A39, SLC29A1, SLC2A1, SLC2A6, SLC30A7, SLC35A2, SLC35C1, SLC35F1, SLC35F6, SLC35G2, SLC36A4, SLC38A2, SLC39A1, SLC39A13, SLC39A7, SLC43A3, SLC44A1, SLC4A2, SLC4A7, SLC5A3, SLC5A6, SLC61A1, SLC6A8, SLC71A1, SLC7A2, SLC9A6, SLF1, SMAD3, SMAD4, SMAD7, SMAGP, SMARCA2, SMARCA4, SMARCA5, SMARCC1, SMARCD1, SMARCD3, SMC1A, SMC3, SMG1, SMG9, SMUG1, SNAI2, SNAP23, SNAPC3, SNCA, SNRNP200, SNRNP40, SNRPA, SNRPC, SNX30, SOAT1, SOCS7, SON, SORBS2, SOX13, SOX4, SOX5, SOX9, SP1, SP2, SP3, SPATA2, SPATS2L, SPCS3, SPINDOC, SPINK13, SPINK6, SPINT1, SPPL2A, SPR, SPRYD4, SPTBN2, SQOR, SQSTM1, SRCAP, SREK1, SRF, SRGAP2C, SRGN, SRM, SRSF1, SS18, SSBP3, SSH2, SSR1, SSTR2, SSX2IP, STARD13, STARD4, STAT5B, STC2, STING1, STK24, STK32B, STK4, STK40, STOML2, STON1, STX3, STXBP5, STYK1, SUB1, SUCO, SUPT16H, SUSD5, SUV39H1, SV2A, SVIL, SYNC, SYNE1, SYNGR2, SYPL1, TAB2, TACC3, TADA2A, TAF15, TAF5L, TAF7, TAFA2, TAGLN, TAOK1, TAOK2, TAPBP, TBC1D12, TBC1D13, TBC1D2, TBC1D25, TBC1D31, TBC1D9, TBCCD1, TBL1X, TBL1XR1, TBP, TBPL1, TCEAL7, TCF20, TCFL5, TEAD2, TEAD3, TENM2, TENT2, TENT5A, TET3, TFAP2A, TFAP4, TFDP1, TFPI, TGFB1I1, TGFB2, TGFBR1, TGFBR2, TGFBR3, TGOLN2, THAP6, THBS1, THEM6, THTPA, THUMPD1, TIAM1, TJP2, TLCD1, TLCD3A, TLE1, TLK1, TLN1, TLR4, TM7SF2, TM9SF3, TMA16, TMED2, TMED4, TMED5, TMEM101, TMEM115, TMEM131L, TMEM138, TMEM151A, TMEM156, TMEM158, TMEM167A, TMEM185B, TMEM201, TMEM243, TMEM245, TMEM267, TMEM33, TMEM38A, TMEM60, TMEM65, TMEM87A, TMOD2, TMPO, TMPPE, TMTC3, TNFAIP1, TNFRSF10A, TNFRSF10B, TNFRSF11A, TNFRSF11B, TNFSF10, TNFSF9, TNNC1, TNNT1, TNPO3, TNRC6A, TNRC6B, TNS1, TNS4, TOMM22, TOMM5, TOP2A, TOP2B, TOPBP1, TOX, TP53, TP53BP1, TP53INP1, TP53INP2, TPD52, TPD52L1, TPM1, TPM2, TPM4, TPP1, TPP2, TPX2, TRABD, TRAK1, TRAPPC1, TRIB1, TRIB2, TRIM28, TRIM32, TRIM33, TRIM41, TRIM47, TRIM6, TRIM65, TRIM8, TRIO, TRIP10, TRIP12, TRPC1, TRPM2, TRPS1, TRRAP, TSC22D2, TSC22D3, TSEN34, TSKU, TSPAN3, TSPAN8, TSPO, TSPYL1, TSPYL2, TSR1, TTC14, TTC17, TTI1, TTLL11, TUBA1A, TUBG1, TUSC2, TXNDC11, TXNIP, U2SURP, UAP1, UBA1, UBAP1, UBAP2, UBAP2L, UBASH3B, UBB, UBE2D3, UBE2G1, UBE2G2, UBE2I, UBE2M, UBE2R2, UBE2T, UBE2W, UBE3B, UBE4B, UBIAD1, UBL3, UBN2, UBXN11, UBXN7, UBXN8, UFL1, UGCG, UHMK1, ULBP2, ULK3, UNC5D, UNKL, UQCR10, UQCRFS1, UQCRH, USO1, USP1, USP10, USP13, USP22, USP24, USP34, USP37, USP42, USP47, USPL1, UTP25, UTRN, UTY, VAMP3, VASH2, VAT1, VAV2, VCAN, VCF1, VDAC3, VEGFB, VEZF1, VEZT, VGLL3, VGLL4, VHL, VIP, VLDLR, VPS33A, VPS54, VTI1B, WASF2, WASHC5, WBP2, WDFY1, WDR25, WDR37, WDR48, WEE1, WIPI1, WIPI2, WNK1, WSB1, XAB2, XBP1, XIAP, XK, XPNPEP1, XPO1, XPO6, XPO7, XPOT, XPR1, XRN1, XXYLT1, XYLB, XYLT2, YAP1, YIPF1, YKT6, YOD1, YRDC, YTHDF1, YTHDF3, YWHAB, YWHAE, YWHAG, YWHAH, YWHAZ, YY1, YY1AP1, ZBED4, ZBTB20, ZBTB37, ZBTB39, ZBTB41, ZBTB44, ZBTB5, ZC3H11A, ZC3HAV1, ZC3HAV1L, ZCCHC14, ZCCHC9, ZDBF2, ZDHHC12, ZDHHC18, ZDHHC21, ZDHHC6, ZFAND4, ZFAND5, ZFHX2, ZFHX3, ZFHX4, ZFP36, ZFP36L1, ZFP36L2, ZFR, ZFYVE16, ZFYVE26, ZHX1-C8orf76, ZHX2, ZIC5, ZKSCAN1, ZMPSTE24, ZMYM5, ZMYND11, ZNF107, ZNF112, ZNF12, ZNF124, ZNF142, ZNF146, ZNF184, ZNF217, ZNF256, ZNF260, ZNF264, ZNF280B, ZNF281, ZNF302, ZNF317, ZNF385A, ZNF423, ZNF428, ZNF451, ZNF483, ZNF512B, ZNF518A, ZNF521, ZNF524, ZNF532, ZNF566, ZNF567, ZNF57, ZNF580, ZNF585A, ZNF644, ZNF678, ZNF680, ZNF691, ZNF710, ZNF711, ZNF721, ZNF770, ZNF792, ZNF852, ZNF91, ZSCAN22, ZSCAN29, ZSCAN31, ZSCAN9, ZSWIM5, ZSWIM6, ZXDC, ZYX

Column: 40478_2025_1946_MOESM6_ESM.xlsx-Gene_Targets-target_symbol
Genes (778): AARS1, ABHD13, ABHD14B, ABL2, ACSL1, ACSL4, ACTG1, ACVR1, ADAM10, ADAM17, ADAMTS5, ADAR, ADSL, AEN, AFDN, AFTPH, AGO2, AHNAK, AKAP11, AKIRIN1, AKT1, AKT2, ALCAM, ALDH3A2, ALG13, ALG9, ANKRD46, ANXA4, AP1AR, AP1G1, AP2M1, APOM, AR, ARC, ARCN1, ARID1A, ARID2, ARID3A, ARID3B, ARL5A, ARMCX2, ARPC3, ARRDC3, ARSK, ASAP2, ASF1B, ASNS, ATL2, ATP5MC2, ATP6V1B2, ATP6V1G2, ATXN1, ATXN10, ATXN2, ATXN7L3B, AZI2, B3GNT5, B4GALT1, BAG2, BAK1, BAX, BAZ2A, BBC3, BBS2, BCCIP, BCL2, BCL2L11, BCL2L12, BCL6, BCOR, BIRC6, BLOC1S5, BLVRA, BRPF3, BRWD1, BTBD7, BTG2, C11orf71, C12orf76, CA12, CA2, CADM2, CALM2, CALU, CAMSAP2, CAMTA2, CAPNS1, CAPRIN1, CARM1, CASP2, CCN1, CCN2, CCNB1, CCNB2, CCND1, CCNE2, CCNG1, CCNG2, CCNH, CCNJ, CD34, CD59, CDC20, CDC25A, CDC42, CDC42EP3, CDC50A, CDCA3, CDK1, CDK16, CDK4, CDK6, CDKN1A, CDKN2A, CEBPG, CELF1, CEMIP2, CENPF, CEP350, CFLAR, CHAMP1, CHCHD3, CHD8, CHEK1, CKB, CKLF, CLCN3, CLEC5A, CLNS1A, CLTC, CMPK1, CNOT1, CNOT12, CNOT2, CNOT9, CNST, COPS7B, COPZ1, COXFA4L3, CPEB2, CPSF6, CREB1, CREB3L2, CRELD2, CRISPLD1, CRK, CRLF3, CSDE1, CSMD1, CSNK2A2, CTDSPL, CTSC, CTTNBP2NL, CUX1, CYLD, CYTH1, DAP, DCAF4L1, DCP2, DDHD2, DDX17, DDX25, DDX3X, DDX5, DDX6, DHCR24, DHX33, DHX36, DICER1, DLC1, DLG5, DLL4, DMXL2, DNAJB9, DNAJC14, DNAJC18, DNM1L, DNTTIP2, DPF2, DPH6, DPY19L3, DSG2, DUS1L, DUSP1, DUSP14, DUSP6, E2F1, E2F3, E2F5, ECT2, EDEM3, EDN1, EEF1D, EEF2, EFNB2, EGFR, EGLN2, EGR1, EGR3, EHD1, EI24, EIF2AK2, EIF4EBP1, EIF4EBP2, ELAVL1, ELF1, ELMO1, ELOVL4, ELOVL5, EMG1, ENAH, EPDR1, EPG5, EPHA4, ERBB2, ERBB3, ESRRA, ESRRG, ETS1, EZR, FAM228B, FASTKD4, FAT3, FBXO46, FCHSD2, FECH, FEN1, FGFR3, FHIP2B, FKBP5, FKTN, FNDC3B, FOSL2, FOXA1, FOXK1, FOXM1, FOXO3, FOXO4, FUS, FXR2, FZD5, FZD8, GABBR1, GALNT11, GALNT14, GAP43, GASK1B, GATA3, GATA6, GATAD2B, GCLM, GEM, GID4, GIGYF1, GKAP1, GOLGA3, GP1BA, GPATCH2, GPR107, GPRIN1, GRN, GTF3C4, GTPBP2, GXYLT1, GYG1, GYS2, H2AC6, H2AC7, H2AX, H2BC12, H3-3B, H4C2, H4C3, H4C5, HAX1, HDAC4, HDAC5, HEG1, HERPUD1, HIF1AN, HIPK2, HIVEP2, HK2, HMGB1, HMGB2, HMGB3, HMMR, HNF4A, HNRNPF, HNRNPL, HNRNPU, HOXA1, HOXA3, HOXB3, HOXD10, HOXD11, HPGD, HRAS, HSD17B12, HSPA6, HTATIP2, HYCC2, ID2, IER3IP1, IFIT5, IFNG, IGF1, IGF1R, IGF2BP1, IL24, IL32, IL6, INPPL1, INSIG1, INSIG2, INSR, INTS14, IRAK1, IRF2BP2, IRF8, IST1, ITGA5, ITPRIPL2, IVNS1ABP, JADE1, JADE2, JAK2, JARID2, JUN, KANSL1, KAT2B, KBTBD3, KCNJ10, KDM5B, KHNYN, KIDINS220, KIF3A, KL, KLC1, KLF10, KLF13, KLF4, KLF5, KLHL18, KLHL21, KLHL9, KLK2, KMT2D, KMT5B, KMT5C, KRAS, L2HGDH, LACTB2, LAMC1, LARP1, LCOR, LDLR, LEAP2, LENG8, LFNG, LGALSL, LIF, LIFR, LIN28A, LMAN2L, LMNA, LNPEP, LPGAT1, LRP1, LRP1B, LRRC58, LRRC8B, LRRK2, LSM4, LSS, LYN, LYPLA2, LYSMD3, LZIC, M6PR, MAP1B, MAP3K7, MAPK14, MAPK3, MAPRE1, MARCHF7, MARK2, MAX, MAZ, MBNL1, MBNL2, MBNL3, MCL1, MCM4, MCOLN2, MDM2, MED1, MED13L, METTL3, MFHAS1, MIA3, MICB, MIGA1, MIMS2, MKNK2, MMP11, MOAP1, MORF4L2, MSMO1, MT1F, MTCL2, MTF2, MTHFD2, MTMR3, MTOR, MYLIP, MYO1C, NAA50, NABP2, NAIF1, NCAPG2, NCBP1, NCKAP1, NCOA4, NCOR2, NECTIN3, NEK3, NF1, NFATC3, NFE2L1, NFIA, NFIB, NHSL3, NME1-NME2, NNT, NOLC1, NOTCH1, NOTCH2, NOTCH3, NOX4, NR1D2, NR3C1, NR4A3, NRP2, NTRK3, NUCKS1, NUDT16L1, NUDT21, NUFIP2, NUP210, NUPR1, NUSAP1, OXR1, P2RX7, P4HB, PAICS, PALM2AKAP2, PANK3, PAPOLA, PARD3, PARD6B, PARK7, PARP1, PAX6, PCDH9, PCNP, PCOLCE2, PCTP, PDCD4, PDS5A, PDZRN4, PEA15, PER2, PEX6, PHF10, PHIP, PHLPP2, PI4KA, PIEZO1, PIK3CA, PIK3CG, PIKFYVE, PIM3, PIP4K2B, PLAGL2, PLEC, PLLP, PM20D2, PMAIP1, POLE2, PPARA, PPME1, PPP1CC, PPP1R12C, PPP1R37, PPP2CB, PPP3CA, PPP4R3A, PRDX2, PRKCE, PRMT2IP, PRR14L, PRRT3, PRXL2C, PSIP1, PSMB8, PSME3, PTBP2, PTCH1, PTEN, PTGR3, PTGS2, PTPN14, PTPRJ, PTPRM, PUM2, PUS7, PWWP2A, PWWP3A, RAB11A, RAB2A, RAB3B, RABGGTA, RAC1, RAD51C, RAF1, RAMAC, RAPGEF6, RASGRF1, RASSF3, RAVER2, RB1CC1, RBM12B, RBM39, RBM4B, RC3H1, RC3H2, RCBTB1, REL, REPIN1, REST, RETREG2, REV3L, RHEBL1, RHOA, RIC1, RIF1, RIGI, RIT1, RMI2, RNF138, RNF144B, RNF167, RORA, RPL26L1, RPL28, RPL9, RPP14, RPS2, RPTOR, RRN3, RRP1B, RSL1D1, RSRC1, RTL10, RTN4, RUFY3, RUNX2, SAAL1, SACM1L, SACS, SART3, SATB2, SCAF11, SCAMP1, SCARB2, SCG5, SDC1, SDHC, SDSL, SEC23B, SEC23IP, SEC24B, SEMA4C, SEMA7A, SERPINE1, SERTAD1, SETD5, SF3A3, SGPL1, SH3PXD2A, SH3RF1, SHC1, SIGMAR1, SIRAL2, SIRT7, SLC12A7, SLC16A9, SLC1A5, SLC35A4, SLC38A2, SLC39A9, SLC3A2, SLC43A3, SLC67A2, SLC7A1, SMAD1, SMAD2, SMAD4, SMAD7, SMARCA5, SMC3, SMIM13, SNAPC5, SNRK, SNX18, SNX4, SNX5, SOD2, SON, SOX4, SOX6, SP1, SPACDR, SPAG1, SRC, SREK1IP1, SRF, SRGAP2, SRSF1, SSR1, SSTR2, STAT3, STAU2, STC2, STK35, STOX2, STRN, STX3, SV2A, SYPL1, TADA2A, TADA2B, TAF7, TAPBP, TAX1BP1, TBC1D20, TBC1D31, TERF2IP, TET2, TET3, TEX29, TFAP2C, THBS1, THNSL1, THUMPD1, TIAM1, TIMP4, TLE3, TM2D2, TM9SF2, TMBIM6, TMED2, TMEM167A, TMEM177, TMEM50A, TMEM69, TMEM87A, TNFAIP3, TNFRSF10A, TNFRSF10B, TNFRSF12A, TNPO2, TNRC6A, TNRC6B, TOB1, TOP2B, TOR2A, TP53, TP53INP1, TP73, TPM1, TPM4, TRA2B, TRAF3IP2, TRAF6, TRAPPC12, TRAPPC6A, TRIB2, TRIB3, TRIM33, TRIO, TSG101, TSLIG1, TSPAN14, TSPYL2, TTC39C, TTK, TUBB, TUBG2, TUBGCP3, TXLNA, TXNIP, UBB, UBE2I, UBL3, UBN1, UCHL3, UGCG, UHMK1, USP1, USP22, USP34, UVRAG, VAV3, VEGFA, VGLL4, VIM, VLDLR, VPS26C, VPS36, VPS51, VTI1B, WARS1, WDR20, WDR26, WDR5, WEE1, WIPI2, XIAP, XPO4, XYLT2, YAE1, YAP1, YES1, YOD1, YRDC, YTHDF1, YTHDF2, YTHDF3, YWHAB, YWHAE, YWHAG, YWHAH, YWHAZ, YY1, ZBTB10, ZBTB26, ZBTB34, ZBTB5, ZBTB7A, ZC3HAV1L, ZDBF2, ZDHHC18, ZEB1, ZEB2, ZFHX3, ZFP36, ZFP91, ZFYVE1, ZHX1, ZKSCAN1, ZMPSTE24, ZMYND11, ZNF281, ZNF292, ZNF367, ZNF460, ZNF483, ZNF512B, ZNF543, ZNF644, ZNF680, ZNF703, ZNF711, ZNF714, ZNF792, ZSCAN29

Column: 40478_2025_1946_MOESM6_ESM.xlsx-Gene_Targets-target_ensembl
Genes (781): AARS1, ABHD13, ABHD14B, ABL2, ACSL1, ACSL4, ACTG1, ACVR1, ADAM10, ADAM17, ADAMTS5, ADAR, ADSL, AEN, AFDN, AFTPH, AGO2, AHNAK, AKAP11, AKIRIN1, AKT1, AKT2, ALCAM, ALDH3A2, ALG13, ALG9, ANKRD46, ANXA4, AP1AR, AP1G1, AP2M1, APOM, AR, ARC, ARCN1, ARID1A, ARID2, ARID3A, ARID3B, ARL5A, ARMCX2, ARPC3, ARRDC3, ARSK, ASAP2, ASF1B, ASNS, ATL2, ATP5MC2, ATP6V1B2, ATP6V1G2, ATXN1, ATXN10, ATXN2, ATXN7L3B, AZI2, B3GNT5, B4GALT1, BAG2, BAK1, BAX, BAZ2A, BBC3, BBS2, BCCIP, BCL2, BCL2L11, BCL2L12, BCL6, BCOR, BIRC6, BLOC1S5, BLVRA, BRPF3, BRWD1, BTBD7, BTG2, C11orf71, C12orf76, CA12, CA2, CADM2, CALM2, CALU, CAMSAP2, CAMTA2, CAPNS1, CAPRIN1, CARM1, CASP2, CCN1, CCN2, CCNB1, CCNB2, CCND1, CCNE2, CCNG1, CCNG2, CCNH, CCNJ, CD34, CD59, CDC20, CDC25A, CDC42, CDC42EP3, CDC50A, CDCA3, CDK1, CDK16, CDK4, CDK6, CDKN1A, CDKN2A, CEBPG, CELF1, CEMIP2, CENPF, CEP350, CFLAR, CHAMP1, CHCHD3, CHD8, CHEK1, CKB, CKLF, CLCN3, CLEC5A, CLNS1A, CLTC, CMPK1, CNOT1, CNOT12, CNOT2, CNOT9, CNST, COPS7B, COPZ1, COXFA4L3, CPEB2, CPSF6, CREB1, CREB3L2, CRELD2, CRISPLD1, CRK, CRLF3, CSDE1, CSMD1, CSNK2A2, CTDSPL, CTSC, CTTNBP2NL, CUX1, CYLD, CYTH1, DAP, DCAF4L1, DCP2, DDHD2, DDX17, DDX25, DDX3X, DDX5, DDX6, DHCR24, DHX33, DHX36, DICER1, DLC1, DLG5, DLL4, DMXL2, DNAJB9, DNAJC14, DNAJC18, DNM1L, DNTTIP2, DPF2, DPH6, DPY19L3, DSG2, DUS1L, DUSP1, DUSP14, DUSP6, E2F1, E2F3, E2F5, ECT2, EDEM3, EDN1, EEF1D, EEF2, EFNB2, EGFR, EGLN2, EGR1, EGR3, EHD1, EI24, EIF2AK2, EIF4EBP1, EIF4EBP2, ELAVL1, ELF1, ELMO1, ELOVL4, ELOVL5, EMG1, ENAH, EPDR1, EPG5, EPHA4, ERBB2, ERBB3, ESRRA, ESRRG, ETS1, EZR, FAM228B, FASTKD4, FAT3, FBXO46, FCHSD2, FECH, FEN1, FGFR3, FHIP2B, FKBP5, FKTN, FNDC3B, FOSL2, FOXA1, FOXK1, FOXM1, FOXO3, FOXO4, FUS, FXR2, FZD5, FZD8, GABBR1, GALNT11, GALNT14, GAP43, GASK1B, GATA3, GATA6, GATAD2B, GCLM, GEM, GID4, GIGYF1, GKAP1, GOLGA3, GP1BA, GPATCH2, GPR107, GPRIN1, GRN, GTF3C4, GTPBP2, GXYLT1, GYG1, GYS2, H2AC6, H2AC7, H2AX, H2BC12, H3-3B, H4C2, H4C3, H4C5, HAX1, HDAC4, HDAC5, HEG1, HERPUD1, HIF1AN, HIPK2, HIVEP2, HK2, HMGB1, HMGB2, HMGB3, HMMR, HNF4A, HNRNPF, HNRNPL, HNRNPU, HOXA1, HOXA3, HOXB3, HOXD10, HOXD11, HPGD, HRAS, HSD17B12, HSPA6, HTATIP2, HYCC2, ID2, IER3IP1, IFIT5, IFNG, IGF1, IGF1R, IGF2BP1, IL24, IL32, IL6, INPPL1, INSIG1, INSIG2, INSR, INTS14, IRAK1, IRF2BP2, IRF8, IST1, ITGA5, ITPRIPL2, IVNS1ABP, JADE1, JADE2, JAK2, JARID2, JUN, KANSL1, KAT2B, KBTBD3, KCNJ10, KDM5B, KHNYN, KIDINS220, KIF3A, KL, KLC1, KLF10, KLF13, KLF4, KLF5, KLHL18, KLHL21, KLHL9, KLK2, KMT2D, KMT5B, KMT5C, KRAS, L2HGDH, LACTB2, LAMC1, LARP1, LCOR, LDLR, LEAP2, LENG8, LFNG, LGALSL, LIF, LIFR, LIN28A, LMAN2L, LMNA, LNPEP, LPGAT1, LRP1, LRP1B, LRRC58, LRRC8B, LRRK2, LSM4, LSS, LYN, LYPLA2, LYSMD3, LZIC, M6PR, MACF1, MAP1B, MAP3K7, MAPK14, MAPK3, MAPRE1, MARCHF7, MARK2, MAX, MAZ, MBNL1, MBNL2, MBNL3, MCL1, MCM4, MCOLN2, MDM2, MED1, MED13L, METTL3, MFHAS1, MIA3, MICB, MIGA1, MIMS2, MKNK2, MMP11, MOAP1, MORF4L2, MSMO1, MT1F, MTCL2, MTF2, MTHFD2, MTMR3, MTOR, MYLIP, MYO1C, NAA50, NABP2, NAIF1, NCAPG2, NCBP1, NCKAP1, NCOA4, NCOR2, NECTIN3, NEK3, NF1, NFATC3, NFE2L1, NFIA, NFIB, NHSL3, NME1-NME2, NNT, NOLC1, NOTCH1, NOTCH2, NOTCH3, NOX4, NR1D2, NR3C1, NR4A3, NRP2, NTRK3, NUCKS1, NUDT16L1, NUDT21, NUFIP2, NUP210, NUPR1, NUSAP1, OXR1, P2RX7, P4HB, PAICS, PALM2AKAP2, PALS2, PANK3, PAPOLA, PARD3, PARD6B, PARK7, PARP1, PAX6, PCDH9, PCNP, PCOLCE2, PCTP, PDCD4, PDS5A, PDZRN4, PEA15, PER2, PEX6, PHF10, PHIP, PHLPP2, PI4KA, PIEZO1, PIK3CA, PIK3CG, PIKFYVE, PIM3, PIP4K2B, PLAGL2, PLEC, PLLP, PM20D2, PMAIP1, POLE2, PPARA, PPME1, PPP1CC, PPP1R12C, PPP1R37, PPP2CB, PPP3CA, PPP4R3A, PRDX2, PRKCE, PRMT2IP, PRR14L, PRRT3, PRXL2C, PSIP1, PSMB8, PSME3, PTBP2, PTCH1, PTEN, PTGR3, PTGS2, PTPN14, PTPRJ, PTPRM, PUM2, PUS7, PWWP2A, PWWP3A, RAB11A, RAB2A, RAB3B, RABGGTA, RAC1, RAD51C, RAF1, RAMAC, RAPGEF6, RASGRF1, RASSF3, RAVER2, RB1CC1, RBM12B, RBM39, RBM4B, RC3H1, RC3H2, RCBTB1, REL, REPIN1, REST, RETREG2, REV3L, RHEBL1, RHOA, RIC1, RIF1, RIGI, RIT1, RMI2, RNF138, RNF144B, RNF167, RORA, RPL26L1, RPL28, RPL9, RPP14, RPS2, RPTOR, RRN3, RRP1B, RSL1D1, RSRC1, RTL10, RTN4, RUFY3, RUNX2, SAAL1, SACM1L, SACS, SART3, SATB2, SCAF11, SCAMP1, SCARB2, SCG5, SDC1, SDHC, SDSL, SEC23B, SEC23IP, SEC24B, SEMA4C, SEMA7A, SERPINE1, SERTAD1, SETD5, SF3A3, SGPL1, SH3PXD2A, SH3RF1, SHC1, SIGMAR1, SIRAL2, SIRT7, SLC12A7, SLC16A9, SLC1A5, SLC35A4, SLC38A2, SLC39A9, SLC3A2, SLC43A3, SLC67A2, SLC7A1, SMAD1, SMAD2, SMAD4, SMAD7, SMARCA5, SMC3, SMIM13, SNAPC5, SNRK, SNX18, SNX4, SNX5, SON, SOX4, SOX6, SP1, SPACDR, SPAG1, SRC, SREK1IP1, SRF, SRGAP2, SRSF1, SSR1, SSTR2, STAT3, STAU2, STC2, STK35, STOX2, STRN, STX3, SV2A, SYPL1, TADA2A, TADA2B, TAF7, TAFAZZIN, TAPBP, TAX1BP1, TBC1D20, TBC1D31, TERF2IP, TET2, TET3, TEX29, TFAP2C, THBS1, THNSL1, THUMPD1, TIAM1, TIMP4, TLE3, TM2D2, TM9SF2, TMBIM6, TMED2, TMEM167A, TMEM177, TMEM50A, TMEM69, TMEM87A, TNFAIP3, TNFRSF10A, TNFRSF10B, TNFRSF12A, TNPO2, TNRC6A, TNRC6B, TOB1, TOP2B, TOR2A, TP53, TP53INP1, TP73, TPM1, TPM4, TRA2B, TRAF3IP2, TRAF6, TRAPPC12, TRAPPC6A, TRIB2, TRIB3, TRIM33, TRIO, TSG101, TSLIG1, TSPAN14, TSPYL2, TTC39C, TTK, TUBB, TUBG2, TUBGCP3, TXLNA, TXNIP, UBB, UBE2I, UBL3, UBN1, UCHL3, UGCG, UHMK1, USP1, USP22, USP34, UVRAG, VAV3, VEGFA, VGLL4, VIM, VLDLR, VPS26C, VPS36, VPS51, VTI1B, WARS1, WDR20, WDR26, WDR5, WEE1, WIPI2, XIAP, XPO4, XYLT2, YAE1, YAP1, YES1, YOD1, YRDC, YTHDF1, YTHDF2, YTHDF3, YWHAB, YWHAE, YWHAG, YWHAH, YWHAZ, YY1, ZBTB10, ZBTB26, ZBTB34, ZBTB5, ZBTB7A, ZC3HAV1L, ZDBF2, ZDHHC18, ZEB1, ZEB2, ZFHX3, ZFP36, ZFP91, ZFYVE1, ZHX1, ZKSCAN1, ZMPSTE24, ZMYND11, ZNF254, ZNF281, ZNF292, ZNF367, ZNF460, ZNF483, ZNF512B, ZNF543, ZNF644, ZNF680, ZNF703, ZNF711, ZNF714, ZNF792, ZSCAN29
